Gene lists read by software from the paper's tables and supplementary files (Rummagene). Names were converted to human gene symbols, whatever the organism studied; row order is not kept.

Genes (5): CTSC, FAP, GREM1, LYPD1, SGSM3
Column: ac-2021-00878-0125.nxml--Syndrome
Caption: polyposis syndrome (JPS), PTEN hamartoma tumor syndrome (PHTS), and hereditary mixed polyposis syndrome (HMPS) (**Table 2**)  Causative genes and clinical manifestations of inherited polyposis syndromeColonFAPMAPPPAPSessile polyposisPeutz-JeghersJPPHTSHMPS

Paper: PMC8717071
